Gene lists read by software from the paper's tables and supplementary files (Rummagene). Names were converted to human gene symbols, whatever the organism studied; row order is not kept.

Genes (12): WT1 CFAP74 ADARB2 ZSCAN18 DNMBP ZNF329 KCNA3 C11orf52 ZNF681 ZNF544 ZNF526 PAG1
Column: gb-2013-14-9-r105.nxml--Gene_symbol
Caption: survival. This resulted in the identification of six genomic regions in t(12;21), eight in 11q2**3**  Gene regions with correlation between methylation level and relapse-free survival in ALLERVH-3C1orf222KCNA3PAG1DNMBPC11orf52ZSCAN18ZNF544TAPBP/DAXXWT1ZNF681ADARB2ZNF329ZNF526LOC146880

Genes (10): NANOG SOX2 MEOX2 ERG REST SP1 HDAC6 ZEB2 EZH2 ZEB1
Column: gb-2013-14-9-r105-S2.xlsx-Table_S3-Unnamed_1
Caption: fDetailed information on relapse samples is available in Additional file **2**  Additional file 2: Tables S2 to S18Supplemental Tables S2 to S18  Click here for file

Genes (41): SNRPN SACK1H AEBP1 CLK1 EML4 XKR6 TTC12 PCED1B WRAP73 PLEKHA1 ZNF365 MYO1D SKAP1 PTPRD PPFIBP2 ADARB1 RBP7 CCDC71 NCAM1 ENTREP2 ZNF783 SLC35G1 PSD TMEM45B DNTT AFF4 UGT3A2 ZNRF1 WNT7A GALNT11 ACP5 PI4K2A ARHGEF4 MSC UHRF1 MRPS21 SLC22A15 DUSP23 THEM4 PITX1 INSR
Column: gb-2013-14-9-r105-S2.xlsx-Table_S5-Unnamed_3
Caption: fDetailed information on relapse samples is available in Additional file **2**  Additional file 2: Tables S2 to S18Supplemental Tables S2 to S18  Click here for file

Genes (566): C5AR1 PCBP3 TCF7L2 FOXO1 ARRDC2 WDFY1 PEX5 LRIG1 NPTX2 PDE4B HLA-A LZTFL1 IRS2 RNF144A CHN2 LTB4R TDRKH CCR9 FGFR1 KLF2 DTNBP1 PCNX4 FES RORA CCDC92 ZSCAN9 VCAN TP53INP2 SNX8 MAP3K8 LATS2 USP20 POU2AF1 GSE1 CPM LRRC32 WDFY4 ATP8A2 AFDN MAN1A1 VCL CD34 BMP2 ARHGEF4 FOXP1 CCND2 SPON2 ALDH1A2 HHEX SIPA1L2 IRF8 SLC44A2 IDH3A LRRK1 SH2D4B ERG GPD1L TESC BCL11A IGF2BP3 EGFL7 CCDC50 ENAH MARCKS TANC1 MTUS2 INHBB HLA-F IRX5 HLA-B THSD1 PPP3CC SLIT2 MMP28 PGAP1 HIVEP3 SMPD3 SEL1L3 OTUD1 HLA-DPB1 GNAQ BCAR3 EFNB2 MICAL1 RTL6 PEX5L ZEB2 CRIM1 DIPK1B BCAS4 CYTIP GRK2 BTG3 PAX5 ARHGEF12 FA2H PTPRE DIPK1C SWAP70 RHBDF2 CD1B MSX1 FAM169A IGFBP7 PDLIM1 ARL9 FLNB YPEL2 HLA-DMB PTK2 OSBPL3 PRTFDC1 GAPT CYTL1 LAPTM5 TSPAN13 STAU2 CLIC5 NCOR2 NEIL1 HVCN1 CELSR1 CHFR CHRNA3 RGS10 TGFBR2 ECPAS RIN3 TLR10 GBP4 TGFB1I1 ADCY9 RUFY3 TRPM4 TARP DTX4 KLF12 GNG11 UBLCP1 S100A13 P4HA2 GMDS SLC22A16 UBALD2 NEIL3 USP44 TCL1A OGFRL1 MEGF6 EMP1 MAP3K5 ZCCHC14 SKAP2 CEACAM6 C14orf132 DLL1 LPXN FLT3 ACKR3 DENND3 RAB37 GNA11 EBF1 NFATC1 SNX9 RASSF4 ZMYND8 CSF2RB SDC2 KIF13A THEMIS2 SGK1 FHIT SOCS6 COCH ALDH3A2 HLA-DRA CDH4 PDXK DENND1C IMPACT CEP70 SCD GTF2IRD1 FAM43A SSBP3 IL1B SYT1 HS3ST3B1 SPINT1 ZNF318 RTL10 TAFA1 KIF3A ZKSCAN7 H2AC16 DIP2C ALDH3B1 CD86 KCTD1 ANKRD33B JUP KLF3 POU4F1 LRP4 BATF3 ARHGEF3 POPDC1 PLXNB2 HRK ACVR1C WDFY3 PHLPP1 ICOSLG KLHL2 TBXA2R NOTCH1 LILRB2 LARGE1 ACVR2B ABCB4 PFKFB3 B3GNT5 NEK6 GREM1 STOM ITPRIPL2 MYLK HMGCS1 DPYD CBR3 RASSF3 TRIO CD74 PPP2R2C SCML4 MYRIP TCF4 RFTN1 PIK3R3 SH3RF3 ZNF664 ABCC1 AJAP1 FAM107B GNAI1 STK32B SIPA1 CD19 SH3TC1 GGA2 PSD3 KIF16B APCDD1 ASAP2 GALNT2 IRF4 PALM2AKAP2 PRKCA CALM1 TNFAIP8 USP31 LAMP3 TET1 SCP2 LAMC1 KCNA5 PTP4A2 PRDM2 LCK NAT14 ZNF704 RFXAP NUAK2 SOX7 NSG1 RNF135 MSRA SAMD12 TRIB1 CDYL SLC4A8 NDST3 C1QTNF4 RHOB TMC8 LUZP1 HMHB1 PROM1 LIME1 BANK1 ADA CLCA1 TLR1 HLA-DPA1 TRAT1 GALNT6 TSPAN14 HLX EPHB6 CTBP2 VANGL1 COL5A1 HLA-DMA KCNJ2 GPR176 VPS13A LGR5 TPST1 LRP12 PIP5K1B INPP5D PLCG2 TTK MYO10 TM2D3 C1orf174 MIER3 TNIK RAG1 E2F7 KIF21B CTNNA1 ELOVL5 PMAIP1 ASPHD2 CYRIA EEIG1 ZNF703 IRAG1 CBX4 PROSER2 IRX1 CD9 RASSF2 NOTCH3 IL4 GPSM1 ERN1 WFS1 PRKAR2A FZD8 BAALC CMTM7 CIDEB HLA-DOA KCTD15 NINJ2 RIPK2 RIN2 MAML2 CD1A TBC1D9 PDGFA MAP2K3 HLA-C HCK IFTAP PHLDB2 IRAK3 MAML3 SERPINB9 TNFRSF10B GSAP AQP3 ETS1 EPM2AIP1 HHIP TLR2 RASD1 SPIB SH2D2A SYTL2 NT5C3B BCL6B CDKN2A SULF2 KIF26A PCLO TNS3 THSD7A CYFIP1 ENO2 RASGEF1A NAV1 PHTF1 SLC2A4RG CDK6 MDK TMEM64 RBM47 TENM4 DLG1 ZNF274 LPCAT2 DNTT NPY PLVAP SGCE AK1 CREBBP DDR1 SOCS2 ZHX2 PEG10 DHRS3 ELL2 MBP MAST4 OCIAD2 AKAP12 MYO7B LYN FAT1 IRF7 CLEC14A TTC7B TNFSF4 GRB10 LMO2 CBR1 SHROOM3 TIAM2 SPOPL JAG1 SLC2A5 SESN1 JARID2 NRXN3 SNX25 SLC35F2 MEF2C CSRP2 INSIG1 EPHA7 SALL2 FDPS DUSP6 CASP8 CD72 NR3C2 HMX2 INPP1 CDRT4 PTGR1 SYT11 FCHO2 CD8A PXDN PLEKHA7 DSC3 CRMP1 GLI3 SLC1A4 ABTB3 IGF2BP1 EIF5A2 NCF2 MAL IRAK2 MN1 CAMK2D SIK1 MTSS1 BACH2 KIAA1671 PIK3CD RHOH ITPKB PRKAR2B EMP2 RHOU ALKAL2 PIM3 PDE9A TBXAS1 CCN2 MGLL ELFN2 FMNL2 DDIT4L RCBTB2 FASTKD2 SEMA6A ABLIM1 CD47 BCL3 SCHIP1 KCNK3 FOSL2 CORO2B HDAC4 TCF12 SLIT1 GAS2 TNS1 SDK2 KCNK12 SNAI1 CIITA ANTXR1 SFMBT2 SMAD3 SLC9A1 YPEL3 GNG7 SPATA13 KLF4 MYO5C USP46 PLD4 IGFBP5 ATP10A CYGB TSHR PLEK PABPC1L TOP1MT PIK3AP1 SOX11 CD79B SVIL SERPING1 SELENOW CD247 KLHL36 SERPINB6 NFKB1 MX1 RERE ZNF296 SLFN13 LRRC8C MYOM2 NT5E NPR1 CMTM8 FXYD2 RAB34 IFNLR1 NRN1 F13A1 ZMIZ1 GALNT14 CHD7 ARHGAP26 SFMBT1 PAOX DGKD GAS2L3 BASP1 ADRB1 HLA-DQB1 NDST1 ENG ZNF608 FNBP1L B4GALT1 ZC3H12D KBTBD11 EVI5 PHACTR1 CMBL SLC27A3 DSTN SLC33A1
Column: gb-2013-14-9-r105-S2.xlsx-Table_S7-Unnamed_3
Caption: fDetailed information on relapse samples is available in Additional file **2**  Additional file 2: Tables S2 to S18Supplemental Tables S2 to S18  Click here for file

Genes (102): AGL HLA-E GATA3 CYP4V2 LMO2 CCL28 PLCB4 SDHAF3 ATP8A2 CTBP2 DDIT4L SAMD13 AJAP1 MTUS1 ARK2C KBTBD11 FARP1 PCDH9 JAM3 PDZRN3 ALOX5 VCAN PHACTR2 CADPS ICOS SUCLG2 TNIK CAMK4 MAST4 MEGF6 STIM2 UBE2E3 EPAS1 CXCL2 RAB27B PHACTR1 ZNF507 ABCC4 ARHGEF10 KCTD1 DAB1 IL17RA SEC11C DEPP1 ZNF586 PLEK MS4A6A ELL2 WFS1 PTPRK UNC93B1 PPP3CA DPY19L3 CDH4 FAT1 CALHM2 CTSB PKIA CDKN1A BMPR1B RORA ACOT7 TUSC3 OGFRL1 JCAD ELOVL4 SH3RF3 ADGRG1 RCAN1 ELFN2 PTPRE CLIP4 NKG7 PDLIM5 SCPEP1 SFMBT2 IKBIP ST18 TPD52 USP36 SLFN11 DIPK1C POU2F2 DHCR24 CELSR1 GPR84 AIG1 THEMIS HOXB3 ELK3 TAP2 CD1C PAWR HPGD NRTN SH3RF1 GAS2 KANK2 PDE4D RASSF4 DOK3 P4HA2
Column: gb-2013-14-9-r105-S2.xlsx-Table_S8-Unnamed_3
Caption: fDetailed information on relapse samples is available in Additional file **2**  Additional file 2: Tables S2 to S18Supplemental Tables S2 to S18  Click here for file

Genes (148): SDHD EPOR CIITA EGFL7 WWOX ZNF709 IRS2 CCN2 DTX1 AFDN SESN2 DIP2C PTGER4 SDC2 LAMB4 FUCA1 HLA-DPB1 ASAP2 CAPN2 KCNK17 CD74 PLCB1 SNX10 SYT11 DAB1 HS3ST3B1 TCL1A TCFL5 TAFA5 CPNE2 MAFB RIOX2 BIRC7 DEF8 RGMA CALD1 DPF3 VWA8 PCBD1 MYADM ARHGEF12 GNG11 TMED6 NUDT19 S100A10 PAG1 ACVR1C FOXP1 SMAD1 JUP RPS6KA2 AKAP12 KDM4B SIPA1L2 TRPM4 APBB2 MYT1L WASF2 TRIO SGCB FBN2 STK32B PFKP KCNN1 ZHX2 TBC1D9 KCTD1 KIF26B CIAO3 AXIN2 CRIM1 TAF4B CBFA2T3 DNMBP ABTB3 AACS CTSC HAP1 SH3BP5 PALLD EPSTI1 ARHGAP24 GALNT3 BACH2 MYO18B SHANK3 PCDH9 KCNA3 GAB1 KIF26A PSD3 NUP210 TRNP1 VGLL4 HLA-DMA ANKH IL6ST KCNE3 GCH1 ZNF268 KCNA2 SERPINA1 DYRK4 ITGB2 NLRC3 IGF2BP1 VANGL1 HLA-DRA HOPX ZMIZ1 LRRC4 FCHSD2 MYO5C ZNF608 IRAK1BP1 CDH4 PIK3IP1 PCDHB14 VPS13C MCTP2 CPVL CCNJL SPON1 LDLR AGPS ABCA1 SHROOM3 MIB1 OSBPL1A MTURN AUTS2 NDST3 NETO1 RDH13 PTPRK BCAT1 MYO7B FARP1 CALN1 MAN1A1 MYLK DRAM1 SH3GLB2 HIVEP3 TSPAN2 HEY2 RERGL TRIB2
Column: gb-2013-14-9-r105-S2.xlsx-Table_S9-Unnamed_2
Caption: fDetailed information on relapse samples is available in Additional file **2**  Additional file 2: Tables S2 to S18Supplemental Tables S2 to S18  Click here for file

Genes (117): CTHRC1 MAML2 FZD6 ZNF681 NECTIN1 MARVELD1 RYK PRKCQ VANGL1 PURA PRKCH GSAP SLC66A1 IGF1R ZNF492 ADCY9 RASA3 CCDC88C MYH10 FIGNL1 TP53INP1 SOD2 BCAR3 DAB2 TMC8 PDE9A GOLGA8B PLA2G4A SERPINB6 GNA12 SPAG16 CLIP2 HNRNPLL ALOX5 CCND2 ZEB1 BABAM2 HOXA7 SENP6 FOXP1 USP28 DPYSL3 ITPR3 MME PAN3 IGF2BP2 RBKS RIPOR2 ZNF544 UBN2 NDFIP1 CPEB2 BTN3A3 HRK GLCCI1 FGFR1OP2 ZNF664 EMB APP EID3 HSD17B8 PPP2R5C BIN2 YES1 CPPED1 SACK1D MYO1B LGALS1 P2RY14 HSPA8 SH3TC1 LAMP3 TMC6 EEIG1 OCIAD2 NINL MYO5C NETO1 TBC1D8 S100Z PPP2R2C DEF8 PIK3R1 CR2 CD5 CD52 SIDT1 PIK3R3 POU4F1 PLXNB2 ZNF814 UNC93B1 TRAF5 FGFR1 SEC14L1 NRXN2 QPRT MAP7 ZC3H12C ACVR2B ZFP82 GPT2 JARID2 PLCG1 SPOPL ETV6 CACNA2D4 MEIS1 FHIT ABLIM1 LRRC2 WT1 PRKCA TGFBR2 SELENOP ZNF43 MYT1L
Column: gb-2013-14-9-r105-S2.xlsx-Table_S10-Unnamed_2
Caption: fDetailed information on relapse samples is available in Additional file **2**  Additional file 2: Tables S2 to S18Supplemental Tables S2 to S18  Click here for file

Genes (70): KANK1 FAM3D BLK APBB2 HEG1 P4HA2 MBP NT5E TRIM16 MAL BTBD6 CYFIP1 MAD1L1 PRKCZ MAP3K1 PHACTR3 ARHGEF7 FBLN1 CTHRC1 DRAXIN LRIG1 FBRSL1 VDAC1 KCNMA1 TCERG1L PDE7A TENM4 NCKAP5 GATM MYO1B SH3BP4 NXN NOTCH1 IQCE CELSR2 SORBS2 RHOB SYNPO KLHL2 MYO7B EIPR1 PYHIN1 KIF13A SH3PXD2A CSMD1 WNT16 AOX1 MYBPH TOX UNC5D AUTS2 PDE9A ADARB1 ADGRD1 RCAN1 PAOX SORBS1 ITGA8 RADIL TRAM2 AGAP1 SYNJ2 TRIO CD109 RRAS2 ZNF618 CHST6 MELTF MPP7 DIP2C
Column: gb-2013-14-9-r105-S2.xlsx-Table_S11-Unnamed_3
Caption: fDetailed information on relapse samples is available in Additional file **2**  Additional file 2: Tables S2 to S18Supplemental Tables S2 to S18  Click here for file

Genes (90): ATP1B1 SQLE CHFR PELO REC8 GNAI1 CLGN PCCA LCK SH3BP5 IRX3 ARL4C NSG1 PRKCE GPD1L PLPP3 PABPC4L PDLIM5 IGFBP2 CTSH TSPAN31 EBF1 DSG2 HPSE UAP1 GXYLT2 RAG2 ZNF57 EID3 GTF3C5 IGF2BP3 CIBAR1 ZNF415 DAPK1 TSPAN5 MXRA7 LYRM7 TTC28 RGMA WASF1 NOTCH2 CD6 SNCA KCNQ5 FER PIK3CD NAV2 SERPINE2 SMAD1 LZTFL1 NETO2 PFN2 CALN1 SKAP1 FAM169A FLI1 FGFR1 CD14 SELENOW ZBTB8A RHOBTB1 CBX1 NIBAN3 ITGA1 RORA JAKMIP2 SUSD3 ALDH7A1 TLE3 GPR18 RHOU NRIP1 HES4 ZNF844 PRKCZ LDB2 ALDH2 MSRA PTCH1 KDM5B FAM110C BCL11B ZNF141 CYP2U1 PXK PLEKHG4B SPON1 OTULINL CAPN2 CYTH3
Column: gb-2013-14-9-r105-S2.xlsx-Table_S12-Unnamed_2
Caption: fDetailed information on relapse samples is available in Additional file **2**  Additional file 2: Tables S2 to S18Supplemental Tables S2 to S18  Click here for file

Genes (14): ELK3 SSBP3 SSBP4 SEMA6A CAPG RERE COL5A1 SPATS2L CSGALNACT1 KLHL2 STK32B SMAD3 CENPF RAB4A
Column: gb-2013-14-9-r105-S2.xlsx-Table_S13-Unnamed_2
Caption: fDetailed information on relapse samples is available in Additional file **2**  Additional file 2: Tables S2 to S18Supplemental Tables S2 to S18  Click here for file

Genes (11): HLA-DPB1 CHL1 EPOR MYH10 TCFL5 FUCA1 CPNE2 IGF2BP1 FBXL15 SIDT1 TMED6
Column: gb-2013-14-9-r105-S2.xlsx-Table_S14-Nordlund_Bäcklin_et_al_Genome-wide_signatures_of_differential_DNA_methylation_in_pediatric_acute_lymphoblastic_leukemia
Caption: fDetailed information on relapse samples is available in Additional file **2**  Additional file 2: Tables S2 to S18Supplemental Tables S2 to S18  Click here for file

Genes (1112): SYNPR MDGA1 PAX1 SPTBN4 KCNK1 MPPED1 TEAD1 OBSL1 CPLX1 HMX3 HOXA9 GRM8 KIF26B HTRA1 HOXC11 FERD3L VIM GLS2 ADAMTS5 IGSF21 CAMKV WRAP73 PRDM12 NRG1 CYP1B1 AGBL4 P2RY1 DPYSL3 DNAJC6 SRD5A2 GGT7 UTF1 CRACDL XKR7 LHX1 TNXB CLSTN2 SLC1A2 PON3 CALY MEIS1 GSX2 FBXL7 WIF1 ESRRG STAC2 CLDN7 EML5 CPNE9 VSTM2L SIX2 EGR4 C8orf48 NOTO GRIN2B TWIST2 CCN1 RORA VSX2 GABRB1 RAB3C ACSS3 IRX6 NR2E1 GBX1 ST8SIA2 SLCO2A1 TBX4 WNT7A ENTPD7 GRID1 BARX1 NINL CFAP74 SH3BP4 VAX1 CLDN3 TWIST1 PTPRZ1 COLEC12 ARHGAP20 CDH22 GPR78 C1orf115 TMEM151B DPYSL4 CFAP300 FAM78B TRAK2 ADAMTS10 TSPAN2 TRIL NKX6-2 ALX4 PROX1 EVX1 SH2B2 CACNG8 MSX1 KIF1A LRATD1 PRRT1 LHX4 ALK KCNA7 NBEA TRIM67 FGF17 SHC3 MYT1L ECEL1 NKX2-3 SYPL2 FOXI3 KCNS1 ALKAL1 LRP2 NFIB EEF2 CCK PDGFC KL KIF6 SUSD5 OVOL2 ASB18 OPCML FGF3 SLC46A2 SLITRK5 MOXD1 SIX3 TSHZ2 TEKTL1 CACNA2D3 EGR3 ACADL HOXD4 FOXD3 DBX2 HOXD12 NMS MAPK8IP2 C1QTNF12 CFAP46 HOXD9 B3GNT9 BHMT ARMC3 SLITRK1 SLC22A3 ABCG5 FAM43B KRTAP5-9 SCN8A ARHGDIG HOXD10 PLEKHH2 TRPA1 EVX2 GSC2 TRPS1 ADCY2 MAP1B PRSS3 RBM11 CDH10 TFAP2C ATOH1 RNF11 CYP26B1 SYCP2L ZC3H12C RASGEF1A SLC15A1 B4GALNT1 LSM4 CTNND2 CDHR1 ZIC1 CDK14 CFAP100 CYB5R2 RAD21L1 DNASE1L2 RGS17 COL14A1 LBX1 HCN4 SLC6A2 PAQR9 AHCYL1 WSCD2 KCTD1 NLGN1 NR2F1 WASF3 TCF15 DOC2A HPCAL4 ZFP2 SIX6 PTPN21 KHDRBS2 SMPDL3A EMX1 OLIG3 C6orf141 UBE2QL1 MOS SOX1 HTR1A TFAP2A IGSF9B BOK BARHL1 GLB1L2 NDST3 PER3 PFKP KDR SNX31 TFCP2L1 KLF5 KCNJ8 SCAMP5 GRIK3 MMP2 GPR88 NALF1 ADGRA1 MEIS2 TBC1D12 CLIP4 GPC5 ZNF229 TMEM74 HOXB8 DOK5 FGF4 SPEG UNC5A CFAP161 POM121L2 MAPK15 CELSR1 STXBP6 LUZP2 LIN28A ZC2HC1A DAB1 PDE3A GLI2 SCTR ADAMTS17 MTCL3 NR4A2 DNAI3 LRRN4 RNF207 SLC5A7 DMRTA2 NRIP3 MICU3 PRMT8 PITX3 HS3ST2 MYO16 GAPDHS HOXD13 PLEKHA7 FKBP9 FOXQ1 TOX3 CCBE1 SNCAIP COL7A1 ERC2 TAFA2 CACNG4 UNCX MESP2 CLIC6 HSPA12A FFAR4 SALL1 ARMH1 LRRN1 MAFB WNT3A THEM4 ADGRB1 DPP6 CSMD2 CNGB1 ZFP42 FADS6 FEZF2 UCN2 C1QL3 TMEM26 TES CPLX4 RGS7BP DES KIAA1755 RSPO3 FGF9 POU4F2 LHFPL3 HTR5A LIN7A RIPK4 HPCA GBX2 SLC35D3 TNS3 FGF14 SELENOV EREG HS3ST4 ALPL NOTUM DCLK1 HSF5 LRAT PRRT4 EFNA5 HTR1B OTX2 WTIP RERG SLC7A14 TSLP PLK5 RSPO1 FRMD5 SPRED3 INSM1 ARHGEF26 SOX18 NKX2-4 ZAR1 CLVS1 VWC2 ASCL1 NPAS4 KRT86 FREM2 MACF1 SALL3 RASEF CDO1 HOXD1 FAM20A GJD2 MARK4 TSKU NALCN KCNA1 AMN CRHBP NID1 NPAS2 GCM2 ZNF560 BTC FAXC SLC6A5 ZNF132 SLITRK3 HTR6 ALDH1A3 XKR4 NHLRC1 ZNF541 FOXC2 NPHS2 TTC12 ALDH1L1 PTPRG PITX1 COMP ST8SIA1 TRPV3 RHCG NRROS HOXC12 MINAR1 HIF3A FOXD2 FZD10 SYT6 FOXC1 KCNK13 OXGR1 CD164L2 MEIOC NPY1R KY TBPL2 CFAP221 HOXB7 FOXA1 DTX3 CEP15 GATA4 SPNS2 CELSR3 ARAP3 EPHA6 ESRP2 COL4A2 NKX2-6 RNF157 CFTR SIX4 SCRT1 TLX3 MAPK11 SCRT2 GATA5 VSTM2A CWH43 SPATA16 SLC16A12 PRUNE2 ARHGEF10L PGCKA1 CRB2 DLX5 NCAN ADAMTS16 BRINP3 OSBP2 FJX1 ISL1 PAPPA CYP2J2 TBX15 RAD51AP2 C5orf52 KCNA4 HOXD8 ADAMTSL5 OCLN CFAP298 ADCYAP1R1 NOL4 ADAMTS18 CASR ULBP1 CCDC39 SIX1 SLC43A2 RPRM TLL1 DSCAML1 DNER GPR37 LIPG SDR16C5 GAREM2 TMEM196 RIPPLY2 IGDCC3 CRABP1 DBX1 BHLHE22 BARHL2 PLBD1 LGI2 OTOP3 DACT2 VARS1 ADHFE1 ATP8A2 WSCD1 RBM20 PAWR SALL2 SLC6A3 RHPN2 KCNJ5 SV2C ELAVL4 PNPLA3 PNMA8B GABBR2 NUDT12 SPATS1 GPR83 ANO2 CCDC181 RBP4 FGF10 CA3 ZDBF2 EPHB1 FFAR1 MEOX2 FZD7 CRTAC1 TLX1 PDZRN3 HAND2 MSI1 NKX2-2 LMX1A MMEL1 SPACA6 PRKCZ LTF FOXF2 SOX21 TMEM45B CBLN1 GATA6 CSPG4 DCC COL22A1 FN3K CCSER1 ACTL6B SPATA18 ADAP2 SLC35F1 XXYLT1 PPL NMU TTC9B SCARA5 VIPR2 VAX2 SFRP5 ADM2 SCT AVPR1A SYN3 CDK5R2 PCSK9 PCDHB1 KCTD8 MSC ADAMTS19 BAIAP3 METRNL PRDM5 AARD CXCL1 ADCY5 FGF12 CILP2 MAPK4 LMX1B RASGRF2 SHH LAMP5 PCSK1 KSR1 NMNAT2 SERINC5 HOXC13 LHX9 FOXF1 NECAB1 JAM3 VENTX FAT4 CR1L LPAR3 DRC11 SCN9A SYNDIG1L GPR153 HOXC9 FAM162B NWD2 CPE TFAP2B CALCB SOX17 NPHS1 YOD1 RYR3 CELF5 SFRP2 ALPK3 CHST9 FZD9 ZSWIM2 ADAMTS1 EPS8 TBXT PRDM14 FRMD3 ZNF300 DEUP1 PPP1R3C GPR139 HOXD3 RGS9BP SLFN12L DCBLD1 LYPD6B BSX DKK2 CRCT1 PLCE1 ADAMTS20 PCOLCE2 CAVIN3 CCDC177 GALNT17 HOXC4 NES SYT13 PAQR5 ITPKB SOX8 EPB41L3 ESPNL ACTA1 GAL LIN28B SRRM3 ANK1 CTSV STOX2 SLC6A11 SACK1H DLK1 TCERG1L FBXL16 CLEC4E IHH DOCK1 OSR1 PRLHR EPCAM MXRA8 NR5A1 PRSS16 TUBB3 GPRIN2 NEBL TINCR TMEM163 ABLIM3 OLIG2 DRD4 IGSF22 VWDE ADAMTS9 IL7 RAX KLHL31 HLA-G SAMD5 GDNF LHX8 KLF15 NGF MAFA CNTNAP2 ACTN2 IGFBPL1 TEKT3 MAP9 SPOCK1 MCOLN2 CDC42EP5 SEMA5A ISL2 NEUROD2 HAND1 APC2 FBXO17 SLC9A3 FSTL4 LVRN ST8SIA3 RGS7 KCNJ9 MAPK8IP1 CBS CYYR1 APCDD1L SKOR1 RBP7 ZFP64 SATB2 GREB1L SLC6A17 SPMIP5 WNT6 FAM163A DPY19L2 FBLN5 FBXO39 CACNA1E PAX9 CNTNAP5 FILIP1 NMBR CSMD1 TTBK1 TRAM1L1 PCDH17 ZNF532 BARX2 SLC12A8 ROBO3 LRIT1 KRT27 CELF3 NR2F2 KCNJ3 CDH1 GRM3 NECAB2 TMEM179 HLF RESP18 CLDN11 GRID2 CALB1 MYO1D SIM2 GPC6 MIPOL1 CXCL14 NPBWR1 GALR3 SRCIN1 CACNA1B GALNT18 CIMIP1 TMTC1 DTD1 SCNN1B CSRNP3 PTGDS HMSD CHSY3 CCDC85A TMC2 FOXE1 RIMS2 SYT5 KCNA6 RBPJL SCGN TSPAN11 TUBB2B SLC5A8 ADRA2A HOXD11 KLK13 NKX1-2 TOM1L1 HOXA2 ADAM32 ZYG11A ECRG4 LONRF2 RYR2 NUAK1 HTR1E COBL IDUA GUCY1A2 DPYSL5 IGLON5 DOC2B SHCBP1L CHD5 HS3ST3A1 PDGFB TBR1 RGS22 METAP1D KCNV1 CCDC68 PLPP4 HELT ENTREP2 KSR2 ADRA1B CTTNBP2 GOLGA7B ROPN1B FLRT2 GPR149 WNK2 FAM184B NEUROD1 KCNT2 ZNF215 SFRP1 UCN CHST1 GLP1R FAM241B VGLL3 PRR18 IL17REL EIF5A2 ENPP5 MFAP3L PRICKLE1 PNPLA5 KCNK10 SLC9A2 CRMP1 ADCYAP1 SRRM4 SPX IRX4 PPP1R14A ENTPD3 PDE1C GSX1 SGPP2 SPSB4 FOXK1 WNT10A SLC10A4 SYT10 HOXC10 MSX2 PGAP4 GPR39 MYO5B BMP7 CDH8 EPHA10 ALX1 WNT3 TMEM132E ADAMTS3 GRB14 LBX2 PIEZO2 B3GAT2 FIGLA APOB LAD1 IGFBP1 C2CD4B PRDM6 OXTR QRFPR ENOX1 MYO3A TMEM145 SNTG1 SLC2A2 PCDH20 DPP4 PPP1R42 SOX9 MAGI2 THNSL2 MEGF10 ADAMTS15 SNED1 TFAP2D CRH C1QL2 PDX1 ERRFI1 RFX4 GALNT13 NKX2-8 PTPRN FOXL1 ZNF454 PPARGC1A ZNF98 SOX13 GNAL ZNF804A RIMS1 ADAMTSL3 RFX6 CAMK2N1 ARSJ FNDC1 KIF5C GPR25 SLC52A3 DAW1 KANK4 GDF6 PPP2R3A DMRT3 DLGAP3 SCIN MT3 DHCR24 TCF21 HOXA4 PPFIA2 BNC1 AP3B2 PHOX2A TFPI2 OTX1 LRFN5 ADGRD2 MCOLN3 RBFOX3 CYP27A1 ABCC8 WWOX BDNF TDRP PCSK2 SCGB3A1 INSM2 EN2 EBF2 RGS20 TBX18 SLC2A10 SH3RF2 WNT5A ADRA2B PKNOX2 SERTM1 DGKI SLC16A9 GHR SEMA5B SORCS3 ADCY8 FBXO27 DAAM2 ANKRD34C ASIC2 NKX6-1 ZBTB8B TOX2 SIM1 ME1 RAB11FIP4 OLFM3 MOGAT1 FCSK PPP1R12C GULP1 DNAH9 MEDAG UNC5C ADCY9 HS3ST6 HMCN1 ST6GALNAC5 OPRD1 UGT8 VSNL1 HOXB2 SYDE2 PRDM13 RGS6 CLEC2L ONECUT1 ELOVL4 PRIMA1 UCHL1 NEUROG1 HOXA7 BRSK2 PKHD1L1 NPY5R PEX14 SYCN GSC PDZRN4 PRSS12 SLC6A1 CBLN2 FOXI2 TMEM132C NOVA2 BTNL9 ZNF578 NXN TMEM132B LHX5 FBXL2 FOXG1 SYNJ2 PHACTR3 FOXB1 CKB IGDCC4 HEPACAM SASH1 TRIM15 GDF7 HOXB13 ESYT3 DRD1 EDIL3 PARM1 ADCY1 STAC CHGA SVEP1 FMN2 EN1 INTU ZIC5 PIWIL1 WNT9B NXPH1 HBM NXPH2 ARHGEF10 PHOX2B CYP27B1 C11orf87 GIPC2 KRT7 TMEM61 INSYN1 CDH2 SOX14 DMRT1 ADGB VSTM2B ONECUT2 CREB5 FIGN KCNN2 AP1M2 ZIC4 MYOD1 ICAM5 CFAP90 ANKRD34B ADGRL2 SLC8A2 SLC19A3 MTNR1B ZNF35 CYRIA SSTR4 DAB2IP NPY2R NKX3-2 TMEM132D NOS1 DCUN1D3 SLC16A8 STMN2 NODAL NKAIN2 KLHL35 GALR1 PTCHD4 KIAA1217 CDH13 GABRG3 PARVA CDX2 BTBD17 GRHL2 TMEM233 TRPM8 GREM2 SLC22A15 DSCAM CFAP91 MKX CYP26C1 RSPO2 TDRD5 SYT9 TET1 CFAP144 XKR6 ARHGAP44 SHC2 PRTG TAFA5 POU2F3 UNC13A PDGFRA MTARC2 PAX6 ONECUT3 CHRNB2 LURAP1L GPR148 CLYBL ODAD2 BNC2 LRP1B HOXB4 MMP24 SEMA3C TRPC3 TMEFF2 VMP1 KCNG1 GPR6 KRT3 ZNRF2 KCND2
Column: gb-2013-14-9-r105-S2.xlsx-Table_S16-Unnamed_3
Caption: fDetailed information on relapse samples is available in Additional file **2**  Additional file 2: Tables S2 to S18Supplemental Tables S2 to S18  Click here for file

Paper: PMC4014804
